Source: Rummagene, which extracts columns of genes from supplementary tables. Genes are given as human symbols even where the study used another organism, and not in the table's order.

Genes (1133): MIPEP, NDUFAF4, MRPL35, SIRT4, GPX4, MRPL14, MRPS33, SLC25A32, HEMK1, FABP1, FKBP8, ECH1, OPA1, ACOT11, LYRM4, GATD3, TMLHE, LDHAL6B, NFS1, NOCT, PICK1, SLC25A16, ATP5MK, MIGA2, ATP5MC1, TMEM126A, PTRH2, CLPP, SFXN3, GARS1, SLC25A48, PHB1, ETFDH, ATP5MC3, PRKN, APOO, PRELID3A, SDHAF3, MRPL12, GLRX2, NDUFB10, NDUFAF1, COQ8B, MRPL45, MPC2, NDUFS2, BCL2L2, METTL5, MIMS2, ATP5PD, CCDC127, C1QBP, MRPL42, MRPL22, COQ10B, MACROD1, MCUB, PDHA1, MIGA1, RTL10, MRPS12, RMDN1, ABCD2, FH, TRIAP1, TRUB2, STARD7, PITRM1, UQCRH, ARF5, IDH2, SLC25A1, MTPAP, OXLD1, ABCB8, SDHAF4, SARDH, NDUFA13, SURF1, SUCLG1, COX7A1, LIAS, TOMM40, NDUFB6, ACSL1, MRPL40, COQ3, NDUFAF8, CPT1A, ACAA1, PIGBOS1, SLC25A10, NDUFA5, GLDC, MAOA, PMPCB, FAM185A, CHCHD5, AK2, NIPSNAP2, ARL2, HIGD1A, MRPS7, NFU1, PDK3, IMMT, SQOR, TIMM22, TOP1MT, MRPL24, MT-ATP8, MFF, MRPL54, HSCB, DNA2, NT5M, NTHL1, ATPSCKMT, TIMM23, MT-ATP6, TIMCC, HINT1, MMAB, PHB2, MTFMT, CASP8, TRAP1, LYRM7, FASTKD2, MRPL39, CHCHD7, ACADS, ATP5MF, CHCHD3, MMADHC, MRPS24, PRDX5, AMACR, ACOT13, MTRFR, MRPL43, MRPS18B, ACSM3, UCP1, SMIM20, NDUFB2, ALDH6A1, UCP3, DHTKD1, MT-CO2, MT-ND1, TIMM17A, LARS2, ADCK5, COX6B1, BAD, TIMM13, FHIT, RHOT1, MRS2, MICU2, MRPL9, PDP2, DARS2, ACAD8, OGG1, MMUT, MRPL18, TMEM65, POLQ, CYC1, TOMM20, HDHD3, ME3, CPT2, CRAT, LONP1, HIGD2A, PPOX, IMMP2L, MCEE, IVD, BAK1, CRLS1, PMAIP1, ATAD3B, MTRF1L, MRPS27, SUPV3L1, FAHD1, POLG2, PTCD3, METTL15, GLYCTK, NME4, AGPAT5, PPTC7, MRPS6, PDSS2, BCL2L10, OSBPL1A, ACSF3, GRHPR, PDP1, BCS1L, ACSM5, SDHD, MCCD1, DGLUCY, MRPL36, GDAP1, ARMCX1, SPHKAP, ACACA, PANK2, MTERF2, ADHFE1, MRPL11, NDUFB4, NSUN4, GTPBP10, SDHAF1, DHRS4, DNM1L, MISO1, BCAT2, RHOT2, YME1L1, CCDC51, NDUFAF3, MSRB2, ETFB, PUS1, ABCB10, COX7B2, MTERF3, ACADL, AKAP1, CRY1, ACAA2, NDUFA12, COX15, PPIF, MSRA, PXMP2, CSKMT, MRPL44, SLC25A3, COQ10A, PCCA, ABCB7, SLC25A38, NDUFA10, DLAT, QTRT1, ACOT7, KMO, RFK, TOMM20L, CYB5B, ECHS1, PARS2, MRPS14, COXFA4L3, OAT, PDK2, MAOB, TARS2, CYCS, NAXD, AGXT, ALDH1B1, LYRM9, MIMS1, LYPLAL1, TDRKH, DDX28, ATP5ME, MRPS2, TFAM, COX8A, SMDT1, DCXR, HDHD5, MRPL3, AFG1L, PDK1, ECHDC2, CLPX, MRPS30, ECI2, MT-ND6, TIMM21, ME2, PRDX6, CPT1B, NDUFB8, FASTKD3, METTL8, NARS2, BCL2L1, ACLY, PXMP4, HTATIP2, PTCD1, CPOX, MFN1, BNIP3L, ATP23, NT5DC3, DHRS1, PTCD2, DLD, HADHA, TIMM8A, DNAJC19, OMA1, ACACB, PLD6, CISD3, MT-CO1, C5orf63, MUL1, GPAM, EPHX2, SPG7, AUH, ECI1, TRMU, SEPTIN4, QDPR, SLC25A36, GFM1, GOLPH3, MTIF3, LDHD, CLPB, CASP3, C6orf136, SDHB, SLC25A5, MT-CO3, ACAD11, SCO1, MRPL41, SPHK2, RTN4IP1, COX8C, MRPL37, GTPBP3, SUGCT, OPA3, MGARP, STAR, MTHFD2L, LETM2, ISCA2, TSFM, TOMM70, COQ5, MRPS18A, ACADVL, CKMT2, CHPT1, ACOT9, EARS2, CYP27B1, NADK2, HAGH, NUDT2, CKMT1A, DLST, BBC3, FASTKD5, FDPS, COQ6, MRPL58, BOK, TXNRD1, MOCS1, COX6A1, SLC25A45, PYCR2, DHX30, HSPA9, BPHL, CRYZ, SDHC, SIRT3, OXCT1, DMGDH, PRELID1, ARMCX3, MPST, NBR1, COA6, CBR4, XPNPEP3, GPAT2, CHCHD10, DMPK, PRDX4, AKR1B10, RMDN3, COX6B2, CARS2, MRPL15, PISD, SPIRE1, LYRM1, SLC25A34, PRDX2, SPATA19, NDUFB7, GATB, DNAJC28, HADH, TRIT1, COQ7, ADCK2, SPTLC2, MTARC2, TIMM10, VDAC2, MRPS10, NME6, COX7B, PRDX3, HTRA2, NLN, TOMM34, ECHDC1, ABCB6, FASTKD1, SLC8B1, ATP5F1D, ETHE1, NDUFA2, MRPL33, ACSF2, NDUFB9, APEX1, COA4, MTHFD1L, SDHA, TTC19, HCCS, ABHD10, COX7C, C8orf82, TIMM44, COX11, MTRES1, ACCS, RDH13, CYP11A1, FBXL4, NDUFAF2, SDR39U1, GSTZ1, SLC25A23, SMIM8, RARS2, ALDH4A1, SERHL2, IDH3A, MARS2, GCSH, COX5B, ATP5MG, MRPL21, PYCR1, FARS2, MTHFS, TIMMDC1, LYPLA1, GHITM, GUF1, UNG, CASP9, ATAD1, METTL17, SLC25A29, FTMT, SERAC1, MRPL50, NDUFA3, COX6C, ISOC2, PTGES2, PIF1, RBFA, STOM, AGMAT, HMGCS2, GLS, ROMO1, NDUFA7, SLC25A21, IDH3G, SNAP29, ARG2, NDUFS6, MTERF1, BCL2, MRPS17, COX18, SLC25A6, BCL2L11, SLC25A11, OSGEPL1, LIG3, FASN, GOT2, TOMM7, MCCC1, NDUFV3, TOMM22, ATAD3A, TIMM8B, DUT, ACP6, UCP2, GSR, DNAJC4, IDI1, TFB1M, VWA8, TMEM186, MRPL4, ATPAF1, HADHB, DBI, STX17, NDUFS5, SSBP1, MICOS10, ALDH9A1, FASTKD4, SLC25A37, MTIF2, PNKD, FKBP10, AK4, MRPL23, POLRMT, MRPL34, ISCA1, PTPMT1, OXR1, MYG1, TMEM205, DNAJC11, TOMM5, MRPL52, ARMCX6, CA5A, MAIP1, DHODH, AGPAT4, SLC25A30, DNAJC15, COA5, NRDC, ATP5MF-PTCD1, PMPCA, FLAD1, ISCU, COASY, AMT, SLC25A28, MRPL28, NUDT5, TMEM11, HSD17B4, TAMM41, MALSU1, CPT1C, GCAT, TRNT1, NDUFB1, ACOD1, TRMT5, MTX2, APOOL, NOA1, MRPL48, GADD45GIP1, HARS2, PRSS35, DGUOK, TMEM14C, PRELID2, NDUFB11, BCL2L13, FUNDC1, MPV17L2, MRPS31, ACAT1, HINT2, VDAC3, NDUFV1, TIMM50, COX5A, HSDL2, MCL1, TOMM6, MTFR1L, FIS1, CHDH, MRPL55, DCAKD, NDUFS1, ADCY10, PRXL2A, MFN2, PNPO, GLOD4, VARS2, MGST1, SLC25A52, NUDT9, LRPPRC, TWNK, MT-ND5, MTX1, NDUFA11, GLRX5, MGST3, PDHA2, DMAC1, ALDH7A1, ARMCX2, GPX1, MDH2, NUDT19, ALDH1L1, MRPL49, SLC25A4, NDUFAF5, PET117, THEM4, CISD1, CCDC90B, DELE1, POLDIP2, AK3, KGD4, PDK4, OGDHL, MRRF, PGAM5, POLB, UQCR10, CHCHD2, HSDL1, PRIMPOL, ABCD1, CS, DNLZ, NAXE, MICOS13, MRPL57, COX17, MTERF4, PGS1, ALDH18A1, DUS2, RMND1, PDF, UQCRB, MRPS34, PET100, LETMD1, DECR1, PLPBP, NDUFS8, SOD2, UQCC4, MECR, THNSL1, YARS2, TIMM10B, CYP27A1, PTGR3, IARS2, NIT2, PLGRKT, TMEM70, ECSIT, ALKBH7, SLC25A12, AGXT2, MPC1, UQCC1, COX6A2, CYP11B1, MLYCD, CLYBL, MRM2, CYB5R3, NIT1, ATPAF2, COX20, ACSL6, NDUFB3, HOGA1, SDSL, L2HGDH, PAICS, ACADM, SLC25A39, NME3, MRPS22, SOD1, GFM2, FAHD2A, ANGEL2, ACSM4, ERAL1, RPUSD3, SUCLG2, LAP3, BIK, GUK1, MRPL27, HSPD1, COA7, NDUFA1, SUCLA2, PDHX, PYURF, ACSM2B, TIMM29, MTFR1, LYRM2, BDH1, PNPLA8, ATP5F1B, ETFBKMT, SPR, NDUFC2, PARL, SLC25A41, PCK2, SPATA20, TACO1, CDK5RAP1, COX10, ACSM1, CYP11B2, RPUSD4, MRPL1, TSTD1, ACSS3, SLC25A44, AKR7A2, MSRB3, RSAD1, PUSL1, SFXN1, REXO2, STYXL1, MRPS9, MRPS15, ATP5MJ, BCO2, SLC25A22, ATP5PF, MRPL17, MCRIP2, ALDH3A2, PNPT1, CYP24A1, COMT, ALDH2, NDUFS3, MRPS26, NEU4, GPD2, GLUD1, GRSF1, OTC, MICU3, MUTYH, TMEM143, EFHD1, COX16, MTCH1, MRM3, TUFM, MIEF1, GSTK1, ALDH5A1, RNASEH1, SLC25A51, COX14, CAT, SFXN4, BLOC1S1, MRPL10, SAMM50, PINK1, HAO2, MTRF1, PDE2A, FOXRED1, COX7A2, SLC25A40, MTFR2, PDE12, DTYMK, RPIA, ACAD10, SLC25A43, CHCHD6, CHCHD4, NDUFAF6, GRPEL2, MT-ND4, MT-ND3, RAB24, BCL2A1, BOLA3, OXA1L, DMAC2, MAVS, AADAT, SLC25A33, UQCRFS1, NUDT13, HINT3, COMTD1, ABHD11, TMEM177, RAB5IF, QRSL1, AIFM3, MPV17, CHCHD1, MTFP1, MTX3, COX4I1, LDHB, HIBADH, ATP5PO, MRPS16, TMEM126B, TRMT2B, GTPBP6, PABPC5, UQCRC2, EXOG, PREPL, PDPR, TXNRD2, GLS2, HTD2, PHYH, CMPK2, MRPS35, GATC, ACAD9, NDUFA8, NUDT8, PC, MARCHF5, NSUN3, DIABLO, CEP89, MRPL16, MGME1, ABCA9, MRPL32, MTHFD2, DHRS2, IBA57, BCKDHB, OXNAD1, BCKDHA, ECHDC3, HMGCL, CMC2, SLC25A20, ALKBH1, FAM162A, SLC25A19, MT-CYB, SFXN5, TXN2, MT-ND2, MTARC1, MRPL38, HSD17B10, SLC25A46, NDUFA9, FASTK, IFI27, NDUFAF7, NMNAT3, MRPL53, UQCR11, MRPL46, FPGS, SLC25A27, BAX, COQ8A, MCCC2, SELENOO, COX7A2L, AFG3L2, TST, AURKAIP1, YBEY, GCDH, ASPNAT, DHRS7B, WARS2, ATP5F1E, MRPS11, PRKACA, KARS1, ALAS1, OGDH, NGRN, RIDA, SLC25A35, RDH14, SLC30A9, NUBPL, TK2, GRPEL1, NDUFV2, EHHADH, TOMM40L, CA5B, NSUN2, AKAP10, PPM1K, COA1, ABCD3, TEFM, SCP2, PLSCR3, NIF3L1, THG1L, SUOX, AIFM2, GPT2, TIMM17B, KYAT3, TRMT61B, SYNJ2BP, FXN, VPS13D, MRPL2, D2HGDH, MRPS25, NIPSNAP3A, DNAJC30, UQCC3, IDH3B, SLIRP, C2orf69, IMMP1L, ENDOG, ALAS2, DBT, ACO2, HSPE1, COXFA4, CMC1, FDX2, SFXN2, C15orf61, FECH, STOML2, DNAJA3, MPC1L, PCCB, ELAC2, NUDT6, SLC25A18, SHMT2, OCIAD1, MRPL47, PDHB, TFB2M, ACSS1, OCIAD2, MYO19, MCU, HIBCH, DMAC2L, SETD9, MRPL30, PCBD2, USP30, CKMT1B, RECQL4, PTRH1, SLC25A25, YRDC, ACOT2, CMC4, MCAT, MTG2, NDUFC1, TIMM9, MRPS21, SLC25A53, CROT, SARS2, ACADSB, MRPL51, MRM1, CBR3, ANTKMT, LETM1, HPDL, SLC25A31, COA3, ATP5MC2, ACSM2A, PRODH2, PEX11B, AHCYL1, ABAT, ETFRF1, MRPL13, MRPS18C, NAGS, SLC25A47, LACTB2, MIEF2, MPV17L, NDUFA6, MRPS23, ATP5PB, COQ4, COA8, SLC25A26, METAP1D, TRMT10C, PRODH, SLC25A42, SDHAF2, POLG, TOP3A, NIPSNAP1, PRELID3B, UQCC2, GLUD2, UQCRQ, SND1, MCUR1, FUNDC2, AGK, NT5DC2, AASS, BOLA1, BCKDK, MT-ND4L, AARS2, COQ9, PRORP, SLC25A15, PPA2, TCAIM, HSD17B8, SLC25A24, CPS1, MTCH2, COQ2, SLC25A13, MTG1, OXCT2, ATP5IF1, NLRX1, COX19, LIPT1, THEM5, ARMC10, PARK7, DAP3, COX4I2, TRMT1, FDX1, FMC1, FTH1, NNT, HEBP1, NDUFAB1, ALDH1L2, METTL4, ATP5F1C, MICU1, PDSS1, GLYAT, FDXR, ADCK1, RCC1L, TSPO, SCO2, MRPL19, MMAA, ATP5F1A, MRPS28, LACTB, NIPSNAP3B, GFER, AIFM1, EXD2, BNIP3, MRPL20, SLC25A14, NDUFB5, LIPT2, NDUFS7, GATM, MIX23, IDE, OXSM, SPRYD4, NDUFS4, VDAC1, BID, PAM16, ETFA, MRPS5, UQCRC1, SIRT5, MTO1
Column: pone.0329209.s001.xlsx-A_Human_MitoCarta3_0-Symbol

Genes (1062): FASTKD4, PXMP4, TSFM, HTRA2, HAGH, ARMCX6, ATP5F1C, MTHFD1L, COXFA4, POLDIP2, AMACR, TMEM11, DCXR, MTIF3, NAXD, FAHD1, ATP5MC3, ETFRF1, TOMM20, SLC25A11, ACSS1, SLC25A42, MRPL47, PRODH, MTFR1, COQ8B, DNAJC11, COX6C, MTIF2, NDUFAF3, POLB, BID, NDUFS7, METTL17, ECHDC1, PDHB, ATP5MF, MRPS30, COQ10B, ATP5ME, PHB2, GCSH, TMEM186, LIPT1, SMIM20, BCKDK, C15orf61, SERAC1, COQ5, CBR3, DHTKD1, TK2, LONP1, RCC1L, IBA57, HMGCS2, SFXN4, COA8, TOMM40, SEPTIN4, LIAS, MGARP, COQ6, ETFDH, TST, UQCR10, MECR, POLG2, ATPAF1, NDUFB2, PTCD1, APOOL, ALDH4A1, CPT1B, PCBD2, COX7C, MCAT, MRPL38, ISCA2, SLC25A44, TIMM8B, PPTC7, PYCR2, SPHKAP, SLC25A22, TIMM13, FASTKD5, UCP1, SPG7, OGG1, TMEM65, SLC25A40, MRPL21, QRSL1, MCL1, MTFP1, NSUN3, MICU2, ETHE1, GOT2, MAIP1, NDUFAF5, CASP9, APOO, ABCA9, MRPL24, GRPEL1, NDUFA7, DGUOK, SLC8B1, IVD, NDUFB7, PNPLA8, PDSS2, D2HGDH, FASTKD3, PRKN, RARS2, MCU, ACAD8, CLPB, TMEM126B, ACSS3, FECH, STARD7, PDPR, OAT, MRPL20, KMO, NDUFS4, MISO1, PRSS35, IARS2, HPDL, FUNDC1, FH, NDUFV1, COMT, MACROD1, OXA1L, BOLA1, SUPV3L1, MRPS18C, FDXR, PTRH1, RMDN3, YME1L1, MRPS24, PNKD, GRHPR, ETFA, XPNPEP3, MRPL46, SCP2, ABCB10, MRPL37, VWA8, DHX30, IDI1, ECI2, CCDC51, PDP1, CPT2, SUGCT, LETM1, BCL2L11, AIFM3, FAM185A, HTATIP2, STOM, RAB24, MRPS35, HSD17B10, NNT, LIPT2, CAT, GPAT2, LYPLAL1, PPIF, MFN2, MPV17L2, HINT3, HEBP1, NDUFA10, ACOT11, MRPL33, VDAC3, BCL2L13, IDH2, AMT, MICOS13, DHODH, ACSM1, MRPS33, UQCC2, COQ9, SMIM8, COX4I1, COQ3, PNPO, CHCHD1, TRNT1, NBR1, COX6A1, DCAKD, TDRKH, CPS1, TMEM143, MTX3, CYB5R3, TIMM44, GUK1, MRPL50, ATP5F1A, MRPS14, DUS2, LDHD, ABAT, NDUFS6, ME2, GATC, ACSM4, PDHX, HIGD1A, NOA1, MTRF1L, RPIA, UQCR11, ETFB, MRM3, TRUB2, SPTLC2, RBFA, BIK, USP30, NDUFAF2, SERHL2, MUL1, L2HGDH, LIG3, AK4, MIMS2, OCIAD2, FOXRED1, NDUFA9, CYCS, MARCHF5, CARS2, PCCB, OXCT1, STX17, HIBADH, SLC25A1, FAHD2A, TCAIM, GSTZ1, GARS1, METAP1D, MRPS9, SLIRP, ATAD3B, TRMT2B, DNAJC19, CRLS1, ATP5MG, APEX1, MCEE, MRPL42, CRY1, MTFMT, COX20, LYRM7, MRS2, ARL2, ACAA2, MCUR1, PYURF, SLC25A20, AIFM1, FBXL4, DNAJC4, AK3, GLYAT, GUF1, MICU3, STAR, RSAD1, PIGBOS1, HARS2, MRPL14, ARMCX1, HSPE1, CCDC127, SLC25A35, ECHDC3, NIF3L1, NDUFA11, SAMM50, COX7A1, MPC1L, COQ4, SARDH, ABCB7, COQ2, MRPL15, TMEM177, SLC25A5, MRPS23, COASY, DELE1, COXFA4L3, ASPNAT, CASP3, MRPL9, FDX1, ALDH18A1, CLPX, AARS2, MIMS1, NDUFS8, NDUFV3, ACOD1, GRSF1, SPATA20, PRELID3A, NUDT13, ISOC2, SIRT3, HSD17B4, THG1L, SDR39U1, ATPSCKMT, ALDH2, TRMT61B, CHCHD6, MYG1, MAVS, GLRX5, COX16, ATP5MC1, ANTKMT, TOMM40L, SLC25A25, WARS2, COQ8A, MTCH1, POLG, CROT, BCKDHB, ARG2, NDUFS2, ACSM3, TMEM126A, SLC25A48, AKAP1, PMPCB, FAM162A, POLQ, ALDH3A2, RFK, TIMM17A, GLUD1, TXNRD1, THEM4, MCCC1, LYPLA1, ALDH1L2, COX7A2L, ATP5F1B, TIMM10B, SHMT2, LDHAL6B, IMMP2L, MAOB, MSRB3, ECHS1, BCO2, SLC25A52, COX7B, LACTB2, TRIT1, MRPS15, NDUFB9, MRPL35, GPT2, MRPL54, HCCS, MICOS10, BNIP3L, COX7A2, PRELID2, ECI1, NT5DC2, MTG2, TIMM21, CPOX, SLC25A14, MRPL16, KYAT3, NDUFV2, COX17, BAX, MRPL11, ANGEL2, SDHA, NLN, LYRM4, HDHD5, SDHAF1, NDUFB3, OPA1, OTC, PAICS, AGXT, GPX4, SLC25A19, ACAD11, PDK2, GLRX2, YBEY, ALAS2, METTL5, MAOA, ABHD10, SLC25A47, OGDHL, MTERF4, PIF1, FIS1, MTHFD2L, OSBPL1A, UQCRQ, FKBP8, SLC30A9, MRPS6, METTL8, ACADL, C5orf63, SLC25A13, NDUFAF4, MRPL10, TIMMDC1, MRPS28, OPA3, BNIP3, TOMM6, SLC25A32, QTRT1, PRDX4, NGRN, SLC25A31, CPT1A, GSR, MRPL12, PINK1, PCCA, RDH14, NDUFB10, TRMT5, ACAA1, NDUFAF1, PMAIP1, COX14, MRPL18, MLYCD, GFM2, TOMM34, CDK5RAP1, PRIMPOL, MRM2, YRDC, NDUFAF7, SLC25A30, ACOT7, PEX11B, ACSM2B, ABCD1, RIDA, GLDC, HADHB, MRPL34, IDE, SPIRE1, COX5A, SLC25A6, ACSF2, C1QBP, MIGA1, ALDH9A1, GTPBP10, MRPL3, COX19, QDPR, MTPAP, CCDC90B, SLC25A36, ELAC2, BCKDHA, MGST3, GDAP1, MPST, SOD1, NAXE, MIPEP, DMPK, DMAC2L, COQ7, SLC25A45, PRDX2, DAP3, ECSIT, SLC25A33, FTH1, HSDL2, ATP5MJ, SYNJ2BP, ADCK2, HSDL1, VDAC2, DGLUCY, PTRH2, ATP5PO, PRELID1, DNM1L, GATM, ALAS1, TIMM23, UCP2, ADHFE1, NUDT5, IMMT, NDUFA12, SELENOO, CYB5B, LDHB, COX4I2, NMNAT3, MRPL48, MRPL41, ACADM, CA5B, CISD1, PDF, NME6, MALSU1, KARS1, SFXN2, EXD2, MRPS18A, IDH3A, PLGRKT, FABP1, LRPPRC, PREPL, ARMCX3, TIMM9, TOP1MT, PXMP2, PUSL1, DNAJC30, CBR4, NIT2, RPUSD4, MIEF1, MRPL17, NDUFB8, SUCLG2, TIMM50, PANK2, HTD2, MOCS1, SCO2, PPA2, PDK4, SDHC, COQ10A, RHOT1, PET117, BBC3, IDH3G, MRPL43, C2orf69, DNA2, TAFAZZIN, NIPSNAP2, HOGA1, GLS2, AGXT2, ADCY10, TRIAP1, MRPS21, PYCR1, CLYBL, PDSS1, DUT, HAO2, SLC25A34, ACSM2A, PRDX6, LYRM9, EXOG, OMA1, BCL2, SUCLG1, TRMT1, NDUFA8, DECR1, PLD6, CMC2, NDUFA2, TSTD1, ABCD3, ABHD11, ACOT9, MMAA, NIPSNAP3A, MRPL36, GSTK1, CHCHD3, PNPT1, SPRYD4, ATP5MK, AKR1B10, SLC25A18, CYP27B1, MTFR1L, LARS2, NT5M, TIMM8A, PARK7, SDHD, NFS1, LACTB, UQCRC1, PC, AASS, COA4, SLC25A21, TSPO, PPM1K, SDHB, OGDH, RNASEH1, NTHL1, MPC1, TOMM5, MRPL58, SLC25A3, ATP5F1D, SETD9, UQCRH, AHCYL1, BOK, HSPA9, NOCT, TXN2, MTG1, NDUFB6, FDX2, UQCC4, MRPL27, CKMT1A, ALKBH1, GHITM, MRPL13, NDUFB1, SDHAF2, ENDOG, METTL15, ACSL1, CYP11B1, MDH2, COA1, CEP89, MRPS26, PDE12, ACACB, BCL2L2, CHCHD2, MTERF3, COX10, ATP5MF-PTCD1, TMEM70, VPS13D, PDHA2, CLPP, HINT2, SLC25A41, MRPL53, ETFBKMT, SFXN5, HADH, COA7, FTMT, COX8A, ACOT2, OXR1, COA3, TXNRD2, PABPC5, COX6B2, MRPL19, OXLD1, ABCD2, MRPL30, DHRS2, MRPL22, ATP5MC2, MRPL40, NLRX1, CHCHD7, GPD2, ECHDC2, ALDH7A1, RTL10, PTGES2, SLC25A15, PRELID3B, SLC25A29, MTHFS, NDUFB11, CA5A, SLC25A12, GATD3, COX6B1, TFAM, RMND1, AFG1L, NSUN4, ACSM5, RPUSD3, MUTYH, TIMCC, PISD, TMLHE, SLC25A46, SUCLA2, STOML2, GFER, ERAL1, SLC25A53, CRAT, NSUN2, BAD, ISCU, NDUFA5, ACAD9, LYRM2, ACO2, TFB2M, NUDT9, BCS1L, GCAT, UQCRC2, BOLA3, CHCHD5, THNSL1, AFG3L2, VDAC1, DLST, MCUB, FKBP10, MTERF2, MMADHC, SFXN1, SCO1, PRDX3, CHCHD4, MMAB, RTN4IP1, MRPS17, ACAD10, GTPBP6, DHRS7B, MTFR2, SFXN3, SLC25A43, NUDT6, CMC4, MFN1, FXN, MRPS34, MTRES1, BCL2L1, MTARC1, CKMT2, MMUT, NDUFA1, LYRM1, TOMM22, TFB1M, TTC19, EFHD1, AK2, MARS2, AKR7A2, NME3, PICK1, GLS, SLC25A39, ACSF3, CYC1, GRPEL2, MIX23, LAP3, PLPBP, UQCRFS1, COA6, EHHADH, ACADSB, OSGEPL1, SLC25A28, SIRT5, MGME1, OXSM, MTARC2, MRPL55, SLC25A38, MICU1, TIMM17B, NDUFS5, ME3, PRDX5, TOMM20L, NDUFA13, MRPS10, MRPL49, FLAD1, CRYZ, PDP2, CMC1, FASTKD1, MTX1, NIPSNAP1, NDUFB4, SDSL, MFF, YARS2, CYP27A1, ATAD3A, POLRMT, METTL4, PTCD3, MPC2, SLC25A37, DLAT, PPOX, ATP5PD, TIMM29, MTHFD2, NUDT2, NARS2, FPGS, OCIAD1, SPHK2, UNG, NUBPL, NT5DC3, THEM5, RMDN1, FHIT, DIABLO, GADD45GIP1, NRDC, NIPSNAP3B, BCL2A1, COX5B, STYXL1, AGMAT, MRPS16, TARS2, TOMM70, SLC25A10, FDPS, NAGS, MRPL51, MRPL44, DLD, GOLPH3, DBI, GPAM, MCRIP2, REXO2, ACADS, GCDH, FUNDC2, SLC25A16, PRXL2A, SLC25A23, ATP5PF, ACADVL, MRPS22, PARS2, DNAJC15, CPT1C, FASN, NUDT19, NDUFC2, ALDH6A1, PITRM1, MTERF1, COX18, NADK2, MTX2, AUH, DBT, TIMM10, CKMT1B, HEMK1, FMC1, ACLY, COX7B2, MRPS2, ALDH5A1, DMAC2, FASTK, CYP11B2, PHB1, SNAP29, CHDH, MRPS31, MRPL57, NIT1, MRPS27, COMTD1, MTO1, GLYCTK, AGPAT4, CYP24A1, UQCRB, TOMM7, PUS1, LETM2, RHOT2, IMMP1L, ABCB6, SLC25A27, MRPL32, COX6A2, PMPCA, SND1, ARF5, MRPL1, GTPBP3, ATP5F1E, FARS2, GLOD4, TMEM205, GATB, BPHL, ACOT13, NFU1, COX11, ARMCX2, MPV17, DTYMK, BCAT2, TUFM, MTRF1, TRMU, SDHAF3, CMPK2, NDUFAB1, MRPL4, ACP6, HSCB, MRPL52, UQCC1, PTCD2, UQCC3, SQOR, MTRFR, ISCA1, ALKBH7, NDUFC1, PET100, IDH3B, MSRB2, ACAT1, MRPL39, RAB5IF, SLC25A4, LETMD1, PDK3, MRPS11, OXCT2, HINT1, HIGD2A, DARS2, SLC25A51, TRMT10C, DMGDH, PGS1, HSPD1, TEFM, SDHAF4, GFM1, CS, PRORP, MGST1, CHPT1, COA5, NME4, PHYH, TRAP1, NDUFAF8, EPHX2, ROMO1, PDHA1, HADHA, MRRF, CSKMT, ABCB8, SUOX, C8orf82, COX15, MIGA2, SIRT4, PDK1, PDE2A, MRPL28, TWNK, ACSL6, MRPS25, ATPAF2, ALDH1L1, MRPS7, ATP5PB, RECQL4, DMAC1, HIBCH, ADCK1, BLOC1S1, NUDT8, PTGR3, CASP8, EARS2, AIFM2, NDUFAF6, BAK1, PGAM5, SPR, HMGCL, GPX1, UCP3, MRPL2, HDHD3, MRPS5, SPATA19, DNLZ, PRODH2, AADAT, AKAP10, TACO1, ALDH1B1, AURKAIP1, DDX28, BCL2L10, OXNAD1, NDUFB5, ACCS, FASTKD2
Column: pone.0329209.s001.xlsx-A_Human_MitoCarta3_0-EnsemblGeneID_mapping_version_20200130

Paper: PMC12370077
